Gene lists read by software from the paper's tables and supplementary files (Rummagene). Names were converted to human gene symbols, whatever the organism studied; row order is not kept.

Genes (7): ABCA1, ABCA7, ABCC1, ABCC5, ABCG1, ABCG2, ABCG4
Column: fnagi-16-1368200.nxml-TABLE_1-ABC_transporter

Paper: PMC11170721
